Gene lists read by software from the paper's tables and supplementary files (Rummagene). Names were converted to human gene symbols, whatever the organism studied; row order is not kept.

Genes (9): RGS6, MAP2, RGS7, RGS9, GAPDH, RGS7BP, RGS2, RGS9BP, RGS11
Column: v1.xml-Table_1-Gene_target

Paper: PMC3212853
